Paper: PMC5579513
Gene lists read by software from the paper's tables and supplementary files (Rummagene). Names were converted to human gene symbols, whatever the organism studied; row order is not kept.

Column: emm2017124x1.docx-1-Genes
Caption: Click here for additional data file
Genes (18): NCF1 CDKN1A P2RX7 FOXM1 MPO EPX AKT1 TNF DHFR RFK SESN2 ARG2 BRCA1 GLA GADD45A SIRT5 THBS1 TLR6
